Gene lists read by software from the paper's tables and supplementary files (Rummagene). Names were converted to human gene symbols, whatever the organism studied; row order is not kept.

Genes (27): LUM AHSG OLFML1 HBB ANXA2 SPP2 COL5A1 THBS1 S100A8 CLEC3B NUCB1 BGLAP SERPIND1 VTN COL3A1 APOA1 IGL BGN SERPINC1 SPARC PGLYRP1 PCOLCE SERPINF1 ALB S100A12 CHAD DCN
Column: rsos191172supp4.xlsx-Sheet1-Gene
Caption: Protein Recovery of Modern Antler (P29) and Modern Bone (P55) Reference Material

Paper: PMC7029941
